Gene lists read by software from the paper's tables and supplementary files (Rummagene). Names were converted to human gene symbols, whatever the organism studied; row order is not kept.

Genes (188): ACSBG1, AHRR, AKAP1, AKAP10, ANGPT4, ANKK1, ANKRD33B, AP1S1, ARMH1, ASB2, ATOH8, ATP10A, ATXN7L1, BAHCC1, BBS2, BCAT1, BHLHE40, BTBD7, C3orf70, CALHM1, CCL26, CD22, CD5, CD6, CDH5, CDHR2, CHD9, CHST11, CHUK, CKM, CLIP4, CLOCK, CNTNAP2, COL5A1, COX4I1, CPNE6, CPSF4L, CREB3L1, CYTH4, DDAH2, DDIT4, DHCR24, DHRS13, DHRS3, DKK4, DNER, DORIP1, DPH6, DUSP29, EAF2, ETAA1, ETS2, ETV6, EXD3, FAM107B, FAM20B, FBRSL1, FGF18, FLI1, FLT3, FOS, FOXJ3, FUCA2, FURIN, FZD4, GALNT2, GLP2R, GPR160, GRAMD4, GRHL1, GTF3C3, H2BC11, HERC5, HIVEP2, HLA-DMA, HTRA1, IFITM1, IL18RAP, IRAK2, IRS1, ITPKB, JAK1, JARID2, KCTD13, LCN8, LGALS3BP, LMNB2, LONRF1, LPCAT1, LRIG1, MACF1, MACROD2, MAP2K3, MPO, MTHFS, MYLK4, MYO10, MYO5C, NACC2, NADK, NCR3LG1, NFE2L1, NINJ2, NLRP14, NOD2, NOTCH1, NOTCH4, NR2F6, OCSTAMP, PBX1, PBX4, PDGFRB, PER2, PHGDH, PLEKHM3, PLXDC2, PLXNC1, PRDM11, PREX1, PRICKLE2, PRR5-ARHGAP8, PRSS23, RAPGEF1, RAPGEF5, RARA, RBM20, RBSN, REEP4, RIN2, RIN3, RNF145, ROPN1L, RORA, RUBCN, S100A2, SAMD12, SCAND3, SCRT1, SEC14L2, SERPINC1, SFRP2, SFXN5, SH2B2, SH3PXD2B, SKI, SLC45A3, SLC9A1, SLC9C2, SLN, SOCS3, SPARC, SPRY2, SRPK2, STAT5B, STK39, SVIL, SYNGAP1, TAP1, TBCD, TECR, TGFBI, THEM6, TLX2, TMEM120A, TMEM273, TMEM45B, TMEM63A, TMTC2, TNF, TRAIP, TRAM2, TRIP6, TRPM5, TSSK2, UFM1, UGDH, USP10, UXS1, VMP1, WNT10A, WRAP73, ZC3H12D, ZFHX4, ZGLP1, ZMIZ1, ZNF474, ZNF710, ZSCAN5B
Column: 43556_2025_334_MOESM2_ESM.xlsx-Supplementary_Table3-Unnamed_3

Paper: PMC12583361
